Source: Rummagene, which extracts columns of genes from supplementary tables. Genes are given as human symbols even where the study used another organism, and not in the table's order.

Genes (26): FHIT, THBS1, MUC2, MGMT, RB1, SOCS1, FABP3, PRDM2, EDNRB, CDKN1C, SCGB3A1, ICAM1, MLH1, SYK, GSTP1, PAX5, ARHGAP24, EP300, VHL, TES, DNAJC15, GPC3, BRCA1, S100A2, DAPK1, PYCARD
Column: gni092.nxml--Gene
Caption: data for breast cancer cell lines with previously published results obtained with alternative techniques (**Table 2**)  DNA methylation in promoters of MDA-MB-231, MCF-7 and T47D: comparison of MSRE-PCR with available data14-3-3σApaf-1BRCA1CalcitoninCaspase-8CycD2DAPKE-cadherinEDNRBEP300ERα-B(dist)ERα-A(prox)FasFHITGPC3GRGSTP1HIC-1HIN-1hMLH1ICAM-1MCT1MDGIMDR1MGMTMCJMUC2MYF3/MYOD1p15 INK4Bp16INK4Ap21WAF1p27Kip1p57Kip2p73PAX5PRRANKL/TRANCERassf1aRB1RFCRIZ1S100A2SOCS-1SRBCSYKTESTHBS1TMS1uPAVHL

Paper: PMC1145194
